Paper: PMC11165217
Gene lists read by software from the paper's tables and supplementary files (Rummagene). Names were converted to human gene symbols, whatever the organism studied; row order is not kept.

Column: DataSheet_2.xlsx-Supplementary_Table_1-Unnamed_3
Genes (106): ABHD16B, ACTRT3, ACYP2, ADAP2, AFMID, APOE, ATM, ATP8B4, BANP, BCL2L15, BEST4, BET1L, BORA, C11orf65, CDA, CEP70, CFAP184, CHD1L, CIMIP6, DCAF12, DCAF4, DEFB125, EIF3CL, ENOSF1, EXOSC9, GAB4, GATA2, GDI2, HBB, HSPA1B, HSPA4, IFT80, KITLG, LONP2, MAX, MCM4, MGA, MNS1, MPHOSPH6, MST1R, MXD4, NAA38, NAF1, NFYC, NOC3L, NOL11, OCIAD1, PARD6G, PARN, PARP1, PARP2, PDPR, PML, POGZ, POLI, POT1, PRDM7, PSMB5, PSMC3, PTGES3, PTK6, RAB2B, RFWD3, RILPL2, RPAP2, RPN1, RTEL1, SAMHD1, SERPINF1, SGSM2, SH3GL1, SHQ1, SLC16A4, SLC2A9, SLC6A3, SLC7A14, SMC1B, SMC6, SPOCD1, SRSF9, STAG3, STN1, TCL1A, TENT2, TENT4B, TERF1, TERF2, TERT, THADA, THRB, TK1, TMEM68, TNPO3, TRMT61B, TYMS, UBE2D2, UCKL1, UNC80, VAMP2, VIRMA, XPO7, YES1, ZBTB46, ZCCHC8, ZFP57, ZNF462

Column: DataSheet_2.xlsx-Supplementary_Table_2-Unnamed_3
Genes (217): ABCA1, ABO, ABTB1, ACTB, ADARB1, ADGRV1, ADH4, ADRB1, AFF1, AHCYL1, AKR1C4, ALDH1A2, ANGPTL4, APOA4, APOB, APOC1, APOH, ARID1A, ARID2, ARID5B, ARL15, ARMC2, ARMH3, B4GALNT4, BABAM2, BANP, BAZ1B, BDNF, BEND3, BMAL1, BMF, BMPR2, BOLA1, BPTF, BUD13, CALCB, CAMK2B, CAPZA2, CASZ1, CATSPERT, CBFA2T2, CCDC200, CDC42SE2, CEP68, CHD4, CLPTM1, CMIP, COBLL1, COLEC11, COX19, CPEB4, CPNE6, CRTAC1, CRX, CYP26A1, CYP7A1, DDB2, DNAJA3, DNM3, DR1, E2F3, ECM2, EMILIN2, EPM2AIP1, EYA2, EYA4, FADS2, FAF1, FAM13A, FARP2, FFAR4, FHL5, FUT1, GAB2, GADD45G, GALNT10, GALNT2, GAS6, GATA4, GCK, GCKR, GLTPD2, GPAM, GPIHBP1, GPR180, GRB14, GRB2, GSE1, HGFAC, HLA-B, HLA-DQB1, HNRNPK, HPN, HPS5, HSPA4, IDE, INPP5A, INSR, INTS10, JMJD1C, JMY, KAT5, KDELR3, KIT, KLF14, KLHL18, LIPC, LMF1, LPA, LPL, LPP, LRIT3, LRRC8E, MAFF, MARCO, MB, MCC, MED27, MEGF9, MFSD2A, MGA, MITF, MPPED2, MTRFR, NETO1, NEU2, NFIA, NID2, NISCH, NPC1, NRXN1, OPRL1, OPTC, PABPC4, PCDHGA4, PCNX1, PCSK6, PDE1C, PDE3B, PDGFC, PDXDC1, PEMT, PEPD, PGS1, PLA2G12B, PLCB3, PLG, PNKD, PPARA, PPARG, PPIF, PRKAG3, PRKAR2B, PSMG1, R3HDM2, RBBP5, RBM47, RBMS1, RFLNA, RHBDL2, RIC8B, RNF212B, RREB1, RSPO3, SGMS1, SHROOM3, SIAH2, SIDT2, SIK3, SLC22A1, SLC25A29, SLC2A2, SLC39A8, SLC7A10, SLCO1B1, SNX10, SNX11, SNX13, SNX17, SSBP3, STON1-GTF2A1L, STRN, STX1A, STYXL1, SUGP1, SYN2, TAOK2, TBC1D22B, TECTB, THRB, TIMD4, TM6SF2, TNFAIP8, TRPS1, TTC28, TTC39B, TXNL4B, TYW1B, UBE2L5, USP1, USP15, USP3, VAMP8, VEGFA, VGLL3, VIM, VMP1, VPS53, WDR81, WWP2, XRN1, ZFP57, ZHX3, ZNF280D, ZNF579, ZNF652, ZNF664

Column: DataSheet_2.xlsx-Supplementary_Table_3-Unnamed_3
Genes (132): ABCA1, ABCA10, ABCA6, ABCB4, ABCG8, ABO, ACMSD, ADH1B, ALDH1A2, AMIGO1, ANK1, ANKRD31, ANKS1A, APOB, APOH, ARID1A, ASGR1, ATP6V1G2, ATXN2, B4GALNT3, BANF2, BCL3, BRCA2, BRWD1, BSND, C10orf88, CACNB2, CASZ1, CELSR2, CETP, CFL1, CHLSN, CKM, CMTM6, CNPY3, COL4A2, COLEC11, CSNK1G3, CYP26A1, CYP7A1, DDX56, DNAH11, DNAJC13, DOCK7, EEPD1, EHBP1, ERGIC3, EVI5, FADS2, FAM117B, FN1, FRK, FTO, FUT2, GAS6, GCC2, GCKR, GPAM, GSTM1, HBS1L, HFE, HGFAC, HK1, HMGCR, HNF1A, HNF4A, HPR, INPP5E, INSIG2, IRF2BP2, ITGA1, ITPR2, KANK2, KIF13B, LDLR, LIMA1, LIPC, LIPG, LITAF, LPA, MACO1, MYLIP, NCOA5, NECTIN2, NF1, NPC1L1, NPEPPS, NR1I2, NYNRIN, PARP9, PCMTD2, PCSK5, PCSK9, PDGFD, PDHB, PGS1, PHC1, PLEC, PMFBP1, PPARG, PPP6R2, PTK2, RAB21, RAI14, RIN2, RSPO3, SCUBE1, SERPINA6, SERTAD2, SGMS1, SLC22A1, SLC2A4RG, SLC39A8, SMARCA4, SORCS2, SPTY2D1, ST3GAL4, SUGP1, TBC1D22B, TIMD4, TP53, TRIM5, TRPS1, UGT1A4, ULK3, VLDLR, VWA2, ZAN, ZFYVE1, ZHX3, ZNF329, ZPR1

Column: DataSheet_2.xlsx-Supplementary_Table_4-Unnamed_3
Genes (249): ABCA1, ABCG1, ABO, ACOXL, ADARB1, ADCY5, ADRB1, AFF1, AGBL3, AKAP6, AKNA, AKT1, ALDH1A2, AMFR, ANGPTL4, ANKRD28, AOC1, APOB, APOC1, APOE, ARID1A, ARL15, AZIN1, B4GALNT4, BANP, BCL3, BDNF, BMP7, BNC2, BRD3, BTNL3, CCDC102A, CD163, CDH22, CELSR2, CENPP, CEP68, CERS2, CES3, CHLSN, CLIC4, CMIP, COBLL1, COG5, COL18A1, COLEC11, COX7A2L, CPNE4, CPS1, CTBP2, CUX1, CYP26A1, CYTH1, DAGLB, DENND4C, DGKG, DGKQ, DMC1, DMGDH, DOCK6, DOCK7, DYM, EEPD1, EIF4E, ELL, EMSY, ETV5, EYA2, FADS2, FAM13A, FBXL22, FCGR3B, FFAR4, FLT3, FRK, FTO, GADD45G, GALNT2, GIMAP6, GLUL, GNAS, GPAM, GPIHBP1, GSTM1, GSTM5, GTF2A1, HCAR3, HDLBP, HES4, HIVEP2, HLA-B, HLA-DQB1, HLF, HM13, HNF4A, HOMER2, HSD17B12, IFT80, IGF2BP2, IL27, INHBC, INSR, INTS10, IRF8, ITGA10, ITGB6, JMJD1C, KAT5, KCNB2, KIT, KLF13, KLF14, LAYN, LBH, LEPR, LIN54, LINGO2, LIPC, LIPG, LPA, LPAR5, LPL, LRRC8E, M6PR, MADD, MC4R, MEIS1, MEP1B, MIDEAS, MLXIPL, MMAB, MPPED2, MSL2, MT1X, MT4, MXD4, MYO5B, NDUFAF6, NEU2, NFE2L2, NIPSNAP1, NISCH, NLRC5, NPC1, NR1I2, NRIP1, NRP1, NUCKS1, NUP93, NVL, OR4X2, PABPC4, PACRG, PCSK7, PDE3A, PDE4D, PDGFC, PDXDC1, PEMT, PEPD, PER1, PGS1, PIGU, PLA2G6, PLCB3, PNP, POC5, PON3, PPARGC1B, PRKAG3, PSKH1, PSMA1, PSME3IP1, PTTG1IP, QNG1, R3HDM1, RAB25, RAB5B, RAD51B, RANBP17, RAPGEF4, RARA, RBM6, REPS1, RNF115, RPS10-NUDT3, RPS6KL1, RRAS2, RRBP1, RREB1, RSPO3, RSPRY1, SCARB1, SEC14L4, SEMA7A, SETD2, SH2B3, SH3YL1, SIAH2, SIK3, SLC12A2, SLC39A8, SLC67A1, SLC9B2, SMAD1, SNX10, SNX13, SP1, STARD3, STON1-GTF2A1L, SULF2, TAOK2, TBC1D13, TCEA3, TCTN2, TERT, TET2, TF, TFEB, TGOLN2, TMEM106B, TMEM151A, TMPRSS11E, TNFAIP8, TP53BP1, TRAF3, TRANK1, TRIB1, TRPS1, TTBK2, TTC39B, TUBG1, UBASH3B, UBE2K, UBE2L3, UBXN7, UGT2B15, VCAN, VEGFA, VGLL3, VIM, VPS11, VPS53, WDR74, ZC3H12C, ZFP36L1, ZFPM2, ZMIZ1, ZPR1

Column: DataSheet_2.xlsx-Supplementary_Table_5-Unnamed_3
Genes (209): ABCA1, ABO, ACOXL, ADAM10, ADAR, ADCY5, ADH1B, AFF1, AKNA, AKR1C4, AKT1, AKT3, ALDH1A2, ANKFY1, AOC1, APOA1, APOB, APOC1, APOE, ARCN1, ARID1A, ARL15, ASAP3, ATP6V1B2, AURKB, AZIN1, BANP, BCL3, BDNF, BRAP, BRD3, BTNL2, BTNL3, CD163, CDA, CELSR2, CEP164, CEP68, CERS2, CHLSN, CMIP, CNOT4, COBLL1, COG5, COL18A1, COLEC11, CPNE2, CPS1, CTBP2, CYP26A1, DAGLB, DGKG, DNAH10, DOCK6, DOCK7, DR1, DYM, DYNLRB1, E2F2, EIF4E3, ELL, ERLIN1, ETV5, FADS2, FCGR3B, FLT3, FRK, FURIN, GADD45G, GALNT2, GCKR, GPAM, GPIHBP1, GPR149, GSTM1, GSTM5, GTF2A1, GTPBP1, HDLBP, HES4, HGFAC, HIVEP3, HNF4A, IGFBP7, ILRUN, INHBC, IRF9, JMJD1C, JMY, JPH2, KAT5, KIT, KLF14, LAMC1, LBH, LEPR, LIPC, LIPG, LPA, LPAR5, LPIN2, LPL, LRIT3, LRRFIP1, MBNL1, MEIS1, MGAT1, MIDEAS, MMAB, MSL2, MT1X, MT4, MTRFR, MUC17, MYBPC3, MYO5B, NCOA3, NDUFAF6, NEU2, NEUROD2, NFIC, NR1I2, NREP, NUCKS1, NUP93, NVL, PABPC4, PACRG, PCSK9, PDE3A, PDGFD, PDXDC1, PEPD, PHC1, PLA2G6, PLCB3, PMFBP1, PNPLA3, POLR2D, PPCDC, PRKAG3, PROK2, PSMB10, PTPRR, PTTG1IP, R3HDM1, RAB11B, RBM6, REM1, RFLNA, RFX6, RGS17, RIOK3, RNF111, RNF115, RNF145, RRBP1, RSPO3, RSPRY1, SCARB1, SEC14L6, SEMA7A, SH3YL1, SIGIRR, SLC10A2, SLC25A47, SLC2A4RG, SLC39A8, SLC67A1, SMG6, SNX13, SP1, SPC24, SPI1, SPON1, STAB1, STON1-GTF2A1L, SULF2, TANGO6, TBC1D22B, TGOLN2, TMEM151A, TMEM219, TMIGD1, TMPRSS11E, TMPRSS12, TNFRSF13B, TNFSF12-TNFSF13, TP53BP1, TRANK1, TRIM2, TRPS1, TTBK2, TTC39B, TUBG1, UBASH3B, UBE2K, UBE2L3, UBXN7, UGT2B15, VPS53, VTN, XPO6, YLPM1, ZBTB38, ZFP36L1, ZMIZ1, ZMIZ2, ZPR1

Column: DataSheet_2.xlsx-Supplementary_Table_6-Unnamed_3
Genes (142): ABCA10, ABCA6, ABCB4, ABCG8, ABO, ACMSD, ACVR1C, ADH1B, ADRB1, ALDH1A2, ANKRD31, AP1G1, APOC1, APOH, ARID1A, ASGR1, ATXN2, B4GALNT3, BAIAP2L1, BCL3, BRCA2, BRWD1, BSND, C10orf88, CACNB2, CASZ1, CBLC, CELSR2, CEP250, CETP, CLPTM1, CMTM6, COBLL1, CSNK1G3, CSTA, CYP26A1, CYP7A1, DMTN, DNAH10, DNAH11, DNAJC13, DOCK7, EHBP1, ELAPOR1, ELOVL3, ERCC1, EVI5, FADS2, FAM117B, FN1, FRK, GAS6, GCC2, GCKR, GNAI3, GNMT, GPCPD1, GSTM2, HFE, HGFAC, HK1, HLA-DQA1, HMGCR, HNF1A, HPR, IGSF23, INPP5E, INSIG2, ITGA1, KANK2, KLF14, LDLR, LIMA1, LIPC, LPA, LPL, MACO1, MIDEAS, MLXIPL, MPPED2, MYBPHL, MYLIP, NAT2, NECTIN2, NF1, NISCH, NPAS4, NPC1L1, NPEPPS, NUP93, NYNRIN, PCMTD2, PCSK5, PCSK9, PDHB, PEMT, PHC1, PLEC, PPARG, PPP6R2, PSEN1, PTK2, RAB21, RAPH1, RBM47, RELB, RIN2, RSPO3, SACK1E, SCAF4, SCAMP2, SCARB1, SCCPDH, SERPINA6, SERTAD2, SGMS1, SIK3, SLC22A1, SLC2A4RG, SMARCA4, SORCS2, SP1, SPTY2D1, ST3GAL4, STAT3, SUGP1, SYNJ2BP-COX16, TAOK1, TFR2, TIMD4, TOP1, TP53, TRIM47, TRIM5, TRPS1, TTC39B, UGT1A4, VLDLR, XPNPEP3, ZNF296, ZNF329, ZPR1

Column: DataSheet_2.xlsx-Supplementary_Table7-Unnamed_5
Genes (110): ABO, ADARB1, ADCY5, ADH1B, ADRB1, ANKFY1, ANKRD28, ANKRD31, AOC1, APOC1, APOE, ATXN2, BDNF, BMAL1, BPTF, BRAP, BTNL2, CACNB2, CASZ1, CMIP, COBLL1, CPEB4, CPNE4, CPS1, CRTAC1, DCAF12, DDB2, DNAH10, EHBP1, ETV5, FHL5, FTO, FURIN, FUT2, GADD45G, GATA4, GCK, GCKR, HFE, HIVEP3, HLA-B, HLA-DQB1, HMGCR, HNF4A, HSPA1B, HSPA4, IDE, ILRUN, INPP5A, JMJD1C, KAT5, KIT, KLF14, MADD, MSL2, MST1R, MYBPC3, NETO1, NEU2, NPC1, NR1I2, NRXN1, OPRL1, PABPC4, PCDHGA4, PDE1C, PEPD, PLCB3, PML, POC5, PSMC3, PSMG1, PTK6, R3HDM1, RAB21, RAB25, RAB5B, RBM6, RFLNA, RIOK3, RSPO3, SGMS1, SH2B3, SH3YL1, SIAH2, SLC12A2, SLC2A2, SLC2A4RG, SLC39A8, SLC67A1, SNX10, SNX17, SPI1, SUGP1, TAOK2, TBC1D22B, TM6SF2, TMEM14C, TRPS1, TUBG1, UBASH3B, ULK3, VEGFA, VIRMA, WDR81, WWP2, ZCCHC8, ZFPM2, ZMIZ1, ZNF652

Column: DataSheet_2.xlsx-Supplementary_Table_14-Unnamed_4
Genes (22): ADAP2, AFF1, DMC1, DYNLRB1, EVI5, GDI2, IFT80, MAX, MCM4, NOL11, OCIAD1, PARN, PARP1, PDPR, PDXDC1, PSMB10, SGSM2, SH3GL1, SRSF9, TERF1, TERF2, TRIM47
